Paper: PMC7076122
Gene lists read by software from the paper's tables and supplementary files (Rummagene). Names were converted to human gene symbols, whatever the organism studied; row order is not kept.

Column: Table_1.DOCX-0-Potential_Biomarker
Caption: methylation biomarkers in type 2 diabetes (T2D), Alzheimer’s disease (AD), and cardiovascular disease (CVD) (**Supplementary Table S1**)  Summary of the potential blood-based epigenetic biomarkers for Alzheimer’s disease, cardiovascular disease, and Type 2 diabetes  Click here for additional data file
Genes (33): SLC1A5, SREBF1, PHOSPHO1, FTO, PRKCZ, LDLR, BCL11A, LOXL2, TREM2, GIPR, SOCS3, TRAF3, CRY2, PPM1A, BDNF, PDK4, TXNIP, CALM2, FFAR3, SPINT1, TLR2, CAMK1D, GCK, ABCG1, MALT1, PICALM, PTPN1, TLR4, GPR61, COASY, SAMD12, TCF7L2, IGFBP7
